Gene lists read by software from the paper's tables and supplementary files (Rummagene). Names were converted to human gene symbols, whatever the organism studied; row order is not kept.

Genes (26): KRT32, KRT17, KRT7, KRT16, KRT37, KRT38, KRT39, KRT5, KRT1, KRT3, KRT36, KRT27, KRT23, KRT15, KRT26, KRT18, KRT31, KRT20, KRT34, KRT10, KRT9, KRT40, KRT14, KRT24, KRT19, KRT25
Column: Table2.xlsx-Sheet1-Supplementary_Table_2_Detailed_MIC_values_for_each_tested_agent_against_the_collected_isoaltes

Paper: PMC13796385
